Paper: PMC3261686
Source: Rummagene, which extracts columns of genes from supplementary tables. Genes are given as human symbols even where the study used another organism, and not in the table's order.

Column: bjc2011468x2.xls-Sheet1-Unnamed_0
Caption: Click here for additional data file
Genes (12): APC, CCNA1, CDKN2A, FKBP4, MCAM, MGMT, MLH1, RARB, S100A2, SSBP2, UCHL1, VGF
